Source: Rummagene, which extracts columns of genes from supplementary tables. Genes are given as human symbols even where the study used another organism, and not in the table's order.

Genes (69): IKZF3, STAT5B, SRSF9, EEF2, FOXR1, PTPN2, FAT3, SV2C, CLRN3, PGM5, MCL1, FAM241A, HIVEP1, PCBP1, IL26, GAPDH, IL9R, ARHGDIA, CCDC178, SEPTIN9, FOXP1, HNRNPD, UBB, HNRNPM, TUBA1B, SMPD4, OTP, ACTG1, HSP90AA1, MAML3, MYO1E, ACTB, HNRNPU, SHC3, ZBTB44, ZFHX3, FAM107B, SNRNP40, CFL1, FKBP9, SLC7A10, PCM1, MAT1A, JUNB, BACH2, CAAP1, MIS18BP1, B2M, IKZF1, RGS7, TXNRD1, IL6ST, DYDC1, SH3PXD2A, ATOH8, SCCPDH, KLHL8, LITAF, LRRC4B, IL15, UHRF1, DNAJA2, POLR2A, VIM, SEPTIN11, NUCLEOLIN, TAF15, GLI2, PPP4C
Column: supp_gr.242529.118_Supplemental_Table_S4.xlsx-Supplemental_Table_S4-Unnamed_8
Caption: Supplemental Material

Genes (7): DST, RALGPS1, CHIC2, UPF3A, TERT, CLTCL1, METAP1
Column: supp_gr.242529.118_Supplemental_Table_S11.xlsx-Supplemental_Table_S11B-Unnamed_15
Caption: Supplemental Material

Genes (135): ASTN2, PABPC1, MYH13, PRPSAP2, NCALD, SPATA9, BBS2, SRRM4, DPH6, DGKG, RBM25, TM6SF2, GTF2I, EGR3, ELMO1, FABP4, ADAM32, STK3, STMND1, STAU1, DOCK5, LINGO2, CYB5R4, CPXM2, ALB, GCLM, RIDA, NKD2, FHIT, RB1CC1, NBAS, ZNF207, SYTL3, AHDC1, ZNF83, ST18, DACH2, ACBD6, XKR4, C8orf44-SGK3, ESRRG, C8orf34, FAM110B, LPP, ARID1B, ADH1B, ZNRF3, TTLL5, PLCL1, PDE4D, DOCK9, NTMT1, ANK3, TJP1, DMD, CPS1, ADAMTS19, GPT2, LRFN2, MAGI1, ITGA11, GRID2, EBF3, SPTLC3, GRM1, KCNQ4, SHISAL2B, ETFDH, VWDE, CYP2C8, RTN4, PCGF3, SLC25A32, ADH4, CELA3B, SLC16A6, TERT, INPP4B, NRG1, VCL, GDA, NLRP7, CSF3R, NPHS1, CSMD2, PRDM16, RALYL, GABRB3, ATRNL1, ZNF724, GSTA5, MGAT4C, CCNE1, RAI1, NCAM2, ZNF827, GRM7, PDGFC, OR51E1, CDH9, CREB3L4, PCK1, RSPO2, CDYL, PRUNE2, GLRA2, PAXIP1, RALGAPA1, KLF13, SLC38A4, COL4A4, BTN3A3, MTHFD2L, CXXC4, AFF1, FN1, GLS2, SDHAF4, CYP4A11, MYH8, IREB2, EMSY, CCSER1, EWSR1, DRC8, CACNA1E, SPECC1, VPS36, XKR6, GDNF, GAS7, EVPLL, ZFYVE1, CGN, VDAC3
Column: supp_gr.242529.118_Supplemental_Table_S11.xlsx-Supplemental_Table_S11C-Unnamed_14
Caption: Supplemental Material

Genes (7): RAP1GDS1, NOTCH1, BHLHE40, FIGN, EHD1, BCL2L1, MYO1B
Column: supp_gr.242529.118_Supplemental_Table_S11.xlsx-Supplemental_Table_S11D-Unnamed_19
Caption: Supplemental Material

Paper: PMC6499315
